Source: Rummagene, which extracts columns of genes from supplementary tables. Genes are given as human symbols even where the study used another organism, and not in the table's order.

Genes (42): AACS, ABCG2, ACKR3, ACOX2, AKT1, AKT2, AKT3, AMD1, CD36, CDC20, CDK20, CDK4, CDK6, CMSS1, CRY2, CYP26A1, CYP2B6, E2F1, EGFR, KLF6, LDHA, NEDD4L, ORC1, PKHD1, PPIF, RPS21, RXRA, SERPINA6, SLC25A5, SLC38A2, SMAD3, SOX9, STAT3, TCEAL1, TERT, TMEFF1, TNK2, TPD52L1, TPX2, TSHZ1, VNN1, ZEB1
Column: 41598_2022_14069_MOESM3_ESM.xlsx-Plan1-Unnamed_1
Caption: Beta-catenin, CDK6, Cyclin D1, EGFR, p21, and Rb protein, are displayed in Supplementary Table **S5**  Supplementary Information 3

Paper: PMC9209463
